Source: Rummagene, which extracts columns of genes from supplementary tables. Genes are given as human symbols even where the study used another organism, and not in the table's order.

Genes (9): C2, C3, C4A, C5, C6, C7, C9, HMX1, RLN2
Column: materials-17-02575.nxml-Table_4-Unnamed_0

Paper: PMC11174028
